Paper: PMC4737245 (part 6 of 6)
Source: Rummagene, which extracts columns of genes from supplementary tables. Genes are given as human symbols even where the study used another organism, and not in the table's order.

Column: STEM-32-2605-s005.xls-Sheet1-2C
Caption: Supporting Information Table 5  Click here for additional data file
Genes (353): ABCB5, ABHD6, ACAD9, ACBD5, ACER2, ACOT6, ACOX1, ACYP1, ADGRL1, AFF1, AKAP11, ALG2, ALS2, ANPEP, AP1S2, APOC1, APOC2, AQP3, ARIH2, ARL4D, ARMCX5, ARSK, ASCL2, ASTE1, ATF2, ATF7IP2, ATM, ATP5MG, ATXN3, ATXN7, AVPI1, BCAS3, BCOR, BOLA1, C1D, C1S, C2CD2L, CAB39, CALCOCO2, CAPSL, CATSPERD, CCDC116, CCR4, CD52, CDC5L, CDKN3, CEBPA, CENPL, CENPP, CERS4, CHIC1, CHIT1, CIDEA, CLP1, CNNM2, COCH, COLGALT2, COMMD6, CPEB2, CPN1, CREM, CSPP1, CSRNP1, CSRNP3, CTHRC1, CTSC, CTSK, CYCS, DBR1, DBT, DDIT4L, DDR2, DENND5B, DEPDC1, DNAJB9, DPM1, DPPA2, DPPA4, DRD3, DUSP28, EAPP, ECM2, EI24, EIF2AK3, ELL2, ELOA, ENG, EPC2, EPM2A, ERC1, ETV3, FANCM, FBLN1, FBXO15, FBXO33, FBXO47, FBXO8, FBXW9, FGF5, FKBP6, FLVCR2, FOLR2, FOXA1, FRAT1, FRS2, FTHL17, FXYD5, GABARAPL2, GAL3ST2, GBA1, GBGT1, GCNT1, GLA, GLB1, GLB1L, GLRX2, GNPNAT1, GPBP1L1, GPX1, GRHL2, GRK3, GRK5, GSS, GTF3C6, GUCA1A, H2AX, HDC, HEXIM1, HMGN2, HMMR, HORMAD1, HOXC13, HOXD11, IDUA, IGF2R, IGFBP2, IGLL1, IKBKG, IL6R, IMPDH2, INPP4B, IRAK2, KCNK5, KIF18B, KLF8, KLF9, KLHL41, KMT2C, KNG1, KRTAP4-4, L3MBTL2, LAT2, LCLAT1, LEMD3, LMBRD1, LONRF3, LRRC15, LRRN1, LRRN4, LTN1, LUZP4, LY96, MAD2L1BP, MAEL, MAP3K2, MARVELD1, MASP2, MBD5, MBLAC2, MBNL2, MCF2, MDN1, METTL27, MEX3B, MLH3, MME, MOB1B, MOV10L1, MPC1, MPP7, MRPS17, MRPS28, MYBL1, MYO9A, MYSM1, NAALAD2, NABP1, NCOA1, NDUFA11, NETO2, NPL, NUP210L, NXF2, OCM, OSBPL8, OSTM1, OVOL1, P4HA2, PAPOLB, PDCL, PDE6A, PDK4, PEMT, PGLYRP1, PHF11, PHF20L1, PHKG2, PI4KB, PLBD1, PLEKHH2, PLEKHM3, PLIN2, PLK3, PLS3, POLR2A, PPP1R16B, PRNP, PRR11, PRR19, PSAP, PSD4, PTGER4, PTPN2, PTPN4, QPCTL, QSOX2, RAB30, RABGAP1, RAD54L2, RB1, RBBP6, RBM15, RBMX, RBP7, RCAN1, RDM1, RETSAT, RFPL4B, RIC3, RIF1, RINT1, RMND5A, RNPC3, RPGRIP1, RPL10L, RPL22L1, RPL31, RPL39L, RPS9, RTN4RL1, SACK1D, SDR39U1, SENP7, SEPHS2, SERPING1, SESN1, SESN2, SETX, SFT2D3, SGK3, SIRT7, SLC16A6, SLC19A3, SLC1A1, SLC25A42, SLC26A9, SLC34A2, SLC38A6, SLC39A4, SLC4A11, SLC5A11, SLC6A8, SLC9A6, SLF2, SMARCA5, SNAI1, SNRPC, SNX1, SORD, SP110, SP140, SP4, SPATA7, SPIC, SPZ1, SRR, STAG2, STAG3, STAT2, STEAP3, STOX1, SUMO1, SYCP1, SYCP3, SYNC, SYT17, SYTL5, TACR3, TBC1D12, TBC1D23, TBX3, TC2N, TCTA, TCTN1, TEX101, TEX11, TEX12, TEX15, TFPI, THEM4, TKTL1, TLK2, TMC8, TMEM106A, TMEM167A, TMEM41B, TMEM92, TMX3, TNFRSF19, TRAK2, TRIP11, TRPM7, TSEN15, TSEN2, TTLL1, TTLL6, TULP2, UAP1, UBTFL1, UNC5B, UNCX, USP17L5, USP26, USP36, VDR, VPS13B, WARS2, WAS, WDR44, WDR45, WDR47, WDR81, WIPF2, WNK3, XPR1, ZBTB20, ZC3HAV1, ZFAND2A, ZKSCAN1, ZNRF3, ZSCAN29, ZSWIM2, ZZEF1

Column: STEM-32-2605-s005.xls-Sheet1-2C-Mervl
Caption: Supporting Information Table 5  Click here for additional data file
Genes (30): ABCB5, ARIH2, ARSK, ATXN3, ATXN7, BOLA1, C1D, CAB39, CENPP, DDIT4L, EI24, FBXO15, GNPNAT1, GPBP1L1, GUCA1A, LCLAT1, MBD5, NAALAD2, OCM, PDE6A, PEMT, RFPL4B, RNPC3, SLC19A3, SP110, TBC1D12, TMEM41B, TRAK2, TSEN2, UBTFL1

Column: STEM-32-2605-s005.xls-Sheet1-Tet1_bound_and_regulated
Caption: Supporting Information Table 5  Click here for additional data file
Genes (903): ABCA3, ABCG1, ABHD4, ABHD5, ABTB2, ACAA2, ACADL, ACAT2, ACLY, ACTA1, ACTN3, ADAD1, ADAMTS1, ADAMTS20, ADAMTSL5, ADGRA2, AFAP1L1, AGTRAP, AHNAK, AIRE, AK7, ALDH1A2, ALDH3A1, ALDH6A1, ALDOC, AMFR, AMN, AMOTL1, AMPD3, ANKRD27, ANKRD34B, ANKRD35, ANO9, ANP32A, ANTXR2, ANXA11, ANXA2, ANXA3, ANXA4, ANXA5, ANXA6, AOC3, AP1M2, AP1S3, AP2A1, APP, AQP8, ARAP2, ARF4, ARHGEF1, ARHGEF16, ARHGEF5, ARL4C, ARMCX1, ARRB1, ARRDC2, ARTN, ASPSCR1, ASRGL1, ATCAY, ATF7IP, ATG2A, ATP1B2, ATP6V0D1, ATP6V0E1, ATXN1L, AXL, B2M, B4GALNT1, B4GALNT4, B4GALT4, BACH1, BAG2, BAZ1A, BBX, BCL3, BDH1, BEND6, BET1L, BHLHE22, BHLHE40, BIN1, BLOC1S2, BLVRA, BMF, BMP2, BMP8B, BMPER, BNIP3, BOLL, BTG3, C1QTNF4, CACHD1, CADPS2, CALCOCO2, CALD1, CAMK1D, CAMKK2, CAMKV, CAPG, CAPN2, CAPN3, CAPN5, CARHSP1, CASP8, CASQ1, CAVIN1, CBLN1, CCDC47, CCN1, CCN2, CCND1, CCND2, CCNE1, CCNJ, CD200, CD44, CDC42BPG, CDC50B, CDCA7L, CDCP1, CDH2, CDH3, CDH4, CDIPT, CDKL3, CDKN1A, CDKN2B, CDX2, CEBPD, CELSR3, CEMIP2, CERT1, CGN, CGREF1, CHD1L, CHGA, CHMP2B, CHMP4C, CHN1, CHRNA7, CIRBP, CISD2, CITED1, CLCN5, CLDN12, CLDN3, CLDN4, CLDN6, CLDN7, CLDN9, CLIC1, CLIP1, CLU, CMTM3, CMTM8, CNKSR1, COBL, COL4A1, COL4A2, COL5A3, COL8A2, COLEC12, COMMD3, CPE, CPEB1, CPEB2, CPM, CPNE4, CPNE5, CPNE8, CPNE9, CPSF4L, CRB3, CRCT1, CREB3L4, CREM, CRIM1, CRIP2, CRLF1, CRLS1, CRYAB, CRYM, CSAD, CSRP1, CSTB, CTSC, CTSH, CTSL, CXCL16, CYBA, CYP26A1, DAB1, DAB2, DAPP1, DBNDD2, DBP, DDAH1, DDIT4L, DDX11, DDX4, DFFB, DHTKD1, DIDO1, DKK1, DLL1, DMRTA2, DMRTC2, DNAJA4, DNAJC1, DNAJC6, DNMT3A, DOK1, DOK2, DPF1, DPYSL3, DPYSL5, DSC2, DSG2, DUSP1, DUSP14, DUSP3, DUSP4, DUSP5, DUSP6, DUSP8, DYRK2, E2F8, EEIG2, EFEMP1, EFHD1, EFNB2, EIF2AK4, EIF2B5, ELOVL1, ELOVL4, EMP3, ENPP4, EOMES, EPAS1, EPHA1, EPHA4, EPHX4, EPPK1, EPS15, EPS8L2, ERBIN, ERMP1, ERRFI1, ESAM, ESD, ESRP1, ESRRB, ETHE1, ETS1, EVA1A, EVC, EVC2, EYA1, F11R, F2, F3, FAH, FAM107B, FAM110B, FAM110C, FAM151B, FAM171B, FAM181B, FARP1, FBLN1, FBXO15, FGD1, FGF17, FGF5, FGFBP3, FHOD3, FIBCD1, FIG4, FIGLA, FIGN, FJX1, FLNB, FLNC, FLVCR2, FLYWCH2, FNTB, FOSL1, FOXA2, FOXJ1, FOXQ1, FRMD4A, FTO, FURIN, FUT4, FYRD1, FZD1, FZD5, FZR1, GABRA5, GADD45A, GADD45B, GALNT3, GALNT7, GATA6, GATM, GCAT, GCDH, GCHFR, GDF3, GDPD1, GFPT2, GFRA1, GHR, GIPC2, GKAP1, GLI2, GLUD1, GNA14, GNG10, GNG12, GNG13, GNG7, GPA33, GPC6, GPD1L, GPHN, GPKOW, GPRASP2, GRAMD4, GRIP1, GSN, GSTO1, GSTT1, GSTT2, HACD2, HAS3, HAUS5, HBEGF, HCK, HDGFL3, HELB, HIPK3, HIVEP1, HMGA2, HMGCLL1, HMGN3, HOXA1, HOXD1, HS3ST1, HS6ST2, HSD17B8, HSF5, HSPA1A, HSPA1B, HSPA4L, HSPB2, HSPB8, IER5, IER5L, IFI30, IFIT2, IFITM1, IFITM2, IFT74, IGF2, IGF2BP2, IGF2BP3, IGF2R, IGFBP2, IGSF21, IL10RB, IL23A, IL33, INHBB, INVS, IRAG2, IRF9, IRS1, ITGA3, ITGA5, ITGA8, ITGA9, ITGB1, ITGB8, ITM2B, ITPKA, ITPRIP, ITPRIPL2, JAM2, JPH1, JUN, JUNB, JUP, KANK2, KANK3, KANK4, KAT6B, KATNB1, KBTBD3, KBTBD8, KCNK1, KCTD12, KDELR3, KDM3A, KDM5B, KHDRBS1, KIF14, KIF5A, KIT, KLF6, KLF7, KLHL10, KLHL23, KLHL29, KLHL42, KLK10, KRT18, KRT19, KRT7, KRT8, KYAT3, LAMA3, LAMC2, LDHB, LEMD1, LGALS1, LHFPL6, LHX2, LIMA1, LIPE, LIX1L, LMNA, LMNB2, LMO4, LMO7, LPAR1, LPGAT1, LPIN1, LPP, LRATD1, LRIT2, LRP12, LRRC1, LRRC2, LRRC34, LRRC8C, LRRK1, LRRN4CL, LTBR, LXN, LY75, LYN, MAFF, MANBA, MAP2K6, MAP4K1, MAPK4, MAPKAPK2, MAPT, MARVELD2, MARVELD3, MAZ, MBD2, MBNL3, MCFD2, MED12L, MED13, MED13L, MEF2A, MEOX2, METRNL, MEX3B, MFAP3L, MFHAS1, MFSD1, MFSD6, MGAT4B, MGAT5B, MICAL1, MINDY1, MITF, MLKL, MMP9, MOV10, MPPE1, MPPED2, MPZL3, MRAS, MSC, MSH6, MSRB2, MSRB3, MUTYH, MYB, MYCL, MYL11, MYO1F, NAIF1, NANOG, NAPRT, NARF, NBEA, NCAM1, NDRG4, NEFM, NENF, NEUROG3, NF2, NFATC2IP, NHERF4, NIBAN1, NIBAN2, NINL, NIPA1, NIPAL2, NME7, NOCT, NOTCH4, NOTUM, NOVA2, NPNT, NPPB, NR1H2, NR1I4, NR2C1, NR2F1, NR5A2, NRIP1, NRIP3, NRK, NT5DC2, NUAK1, NUDT18, NUDT3, NXPE3, OCLN, ODAD4, OLFM2, OSBPL5, OTUD1, P2RX2, P4HA2, PACC1, PAK4, PARD6B, PARVA, PATJ, PAX6, PAX8, PCDH1, PCDH8, PCOLCE2, PDE1B, PDE5A, PDE8A, PDGFC, PDGFRA, PDLIM2, PDLIM7, PDRG1, PDZRN3, PEG10, PERP, PEX2, PFKFB3, PFKL, PFKP, PGF, PHF20, PHLDA1, PHLDA3, PHLDB2, PHOX2A, PIF1, PIK3CD, PIP5K1B, PIP5KL1, PIWIL2, PLAUR, PLCB3, PLCD1, PLCL2, PLD1, PLEK2, PLEKHA2, PLEKHG1, PLEKHH1, PLK2, PLPBP, PLPP5, PLXNC1, PMAIP1, PMP22, PNMA2, PNPLA3, PODXL, POGLUT3, POLD1, POLD2, PON2, PON3, PPARGC1B, PPFIA3, PPHLN1, PPL, PPM1M, PPP1R14C, PRDM1, PRDM14, PRKCA, PRMT8, PROCR, PRODH, PROM1, PRR11, PRR12, PRRG4, PRSS23, PRSS8, PRTG, PRUNE1, PTCH1, PTCH2, PTGR1, PTGR3, PTGS2, PTH1R, PTPMT1, PTPN14, PTPN9, PURG, PYM1, QDPR, RAB11A, RAB15, RAB20, RAB21, RAB25, RAB27A, RAB31, RAB32, RAB6B, RADIL, RAP2A, RAP2B, RASA3, RASA4, RASEF, RASSF1, RASSF6, RAVER1, RBMS1, RBP7, RCN3, RCOR2, RDH10, RDH5, REEP5, REEP6, RELL1, REPIN1, RERG, RETREG1, RFTN1, RFXAP, RGS20, RHOB, RHOD, RHPN2, RIN1, RIN3, RIPK4, RMDN1, RMDN2, RMND5B, RNF11, RNF128, RNF138, RNF17, RNF217, RNF39, RPAP1, RPP25, RRAD, RRAGD, RRAS2, RSPH1, RSPH4A, S100A10, S100A6, SACS, SAT1, SCAF1, SCCPDH, SCD5, SCHIP1, SCT, SDC4, SEMA3C, SEMA4A, SEMA4D, SENP5, SENP7, SERPINH1, SERTAD4, SETD7, SFMBT2, SFN, SFRP1, SFXN1, SGCE, SGPL1, SHC4, SHISA2, SHISA4, SHISA5, SHROOM2, SHROOM4, SIN3A, SIX5, SLC15A1, SLC16A3, SLC25A12, SLC25A24, SLC25A31, SLC25A37, SLC25A40, SLC29A3, SLC29A4, SLC35D3, SLC37A1, SLC38A4, SLC39A14, SLC39A8, SLC40A1, SLC44A3, SLC4A11, SLC4A5, SLC5A11, SLC5A8, SLC6A6, SLC6A7, SLC7A7, SLCO2A1, SLCO3A1, SLCO4C1, SMARCD1, SMARCD3, SMPD2, SMPD4, SMTNL1, SMTNL2, SNX24, SNX33, SOCS5, SORD, SOS2, SOWAHB, SOX11, SOX12, SOX17, SOX7, SPARC, SPATS1, SPECC1, SPOCK3, SPRY1, SRBD1, SRGN, SSBP2, ST14, ST8SIA1, STARD10, STAT4, STAT5B, STAU2, STBD1, STK11IP, STMN2, STX3, SULT4A1, SUMF1, SYCP1, SYCP2, SYCP3, SYNE2, SYPL1, SYT4, TACSTD2, TAGLN, TAGLN3, TATDN1, TAX1BP3, TBC1D10C, TBL3, TC2N, TCHH, TCL1A, TDRD5, TDRKH, TEAD1, TEKT1, TENT5A, TENT5B, TET1, TFPI2, TGFBI, TGFBR2, THADA, THBD, THBS1, TIAM1, TINAGL1, TIRAP, TKFC, TLCD3A, TM2D1, TM7SF2, TMCC3, TMED3, TMEFF1, TMEM184A, TMEM45B, TMEM54, TNFRSF10B, TNFRSF12A, TNFSF9, TOB2, TPBG, TPH2, TPM1, TPM2, TRAM1L1, TRH, TRIB1, TRIM2, TRIM28, TRIM34, TRIM68, TSPAN17, TST, TTC27, TTC39A, TTC9, TTF2, TTYH1, TTYH3, TUBB2B, TUBB3, TUBB6, TWF2, TWIST1, TXNDC11, TXNDC16, TYRO3, UBE2L6, UBXN11, UNG, UPK3B, USP21, USP25, USP27X, USP28, VAMP2, VAMP4, VAMP8, VAT1L, VGLL3, VPS37B, VWA1, WDR6, WDTC1, WHR1, WNT4, WNT5A, WNT9A, WWTR1, XPNPEP1, XRCC5, YAF2, YPEL5, ZBTB45, ZBTB8B, ZC3H12C, ZC3H8, ZDHHC2, ZDHHC21, ZEB1, ZFAND3, ZFHX3, ZFP28, ZFP36, ZFYVE16, ZFYVE28, ZIC1, ZKSCAN5, ZMYND12, ZNFX1, ZRANB3, ZSCAN10, ZXDA, ZXDB

Column: STEM-32-2605-s005.xls-Sheet1-Tet1_bound_and_upregulated_in_Tet1KD
Caption: Supporting Information Table 5  Click here for additional data file
Genes (564): ABCA3, ABHD4, ABHD5, ABTB2, ACADL, ACTA1, ADAD1, ADAMTS1, ADAMTSL5, ADGRA2, AFAP1L1, AHNAK, AMFR, AMN, AMOTL1, ANKRD34B, ANTXR2, ANXA2, ANXA3, ANXA4, ANXA5, AP1M2, AP1S3, APP, AQP8, ARAP2, ARF4, ARHGEF16, ARHGEF5, ARL4C, ARTN, ASRGL1, ATP6V0D1, ATP6V0E1, ATXN1L, AXL, B2M, B4GALNT1, B4GALT4, BACH1, BAG2, BAZ1A, BBX, BEND6, BET1L, BHLHE22, BHLHE40, BIN1, BLOC1S2, BLVRA, BMP2, BMP8B, BMPER, BOLL, BTG3, C1QTNF4, CACHD1, CADPS2, CALD1, CAMK1D, CAMKK2, CAPG, CAPN2, CARHSP1, CASP8, CAVIN1, CCDC47, CCN1, CCN2, CCNJ, CD200, CD44, CDC42BPG, CDC50B, CDCP1, CDH2, CDH3, CDH4, CDIPT, CDKL3, CDKN1A, CDKN2B, CDX2, CEBPD, CERT1, CGN, CGREF1, CHMP2B, CITED1, CLCN5, CLDN12, CLDN3, CLDN4, CLDN6, CLDN7, CLDN9, CLIC1, CLIP1, CLU, CMTM3, CMTM8, CNKSR1, COL4A1, COL4A2, COLEC12, COMMD3, CPE, CPEB1, CPEB2, CPM, CPNE8, CRB3, CRCT1, CREM, CRIM1, CRIP2, CRLF1, CRLS1, CRYAB, CRYM, CSRP1, CSTB, CTSC, CTSH, CTSL, CXCL16, CYBA, CYP26A1, DAB1, DAB2, DBNDD2, DDAH1, DDIT4L, DDX4, DFFB, DKK1, DMRTA2, DNAJA4, DNAJC1, DOK1, DOK2, DSC2, DSG2, DUSP1, DUSP14, DUSP3, DUSP4, DUSP5, DUSP6, DUSP8, DYRK2, EEIG2, EFEMP1, EFNB2, ELOVL1, ELOVL4, EMP3, EOMES, EPHA1, EPHX4, EPPK1, EPS15, EPS8L2, ERBIN, ERMP1, ERRFI1, ESAM, ESD, ESRP1, ETHE1, ETS1, EVA1A, F11R, F3, FAM107B, FAM110C, FAM151B, FAM171B, FAM181B, FARP1, FGF5, FGFBP3, FIGLA, FIGN, FJX1, FLNB, FLNC, FLVCR2, FLYWCH2, FOSL1, FOXA2, FOXJ1, FOXQ1, FURIN, FUT4, FYRD1, FZD1, GABRA5, GADD45A, GADD45B, GALNT3, GALNT7, GATA6, GATM, GCHFR, GDPD1, GHR, GIPC2, GKAP1, GLUD1, GNG10, GNG12, GNG13, GPC6, GPHN, GRAMD4, GRIP1, GSN, GSTO1, GSTT2, HACD2, HBEGF, HDGFL3, HIPK3, HIVEP1, HMGA2, HMGCLL1, HMGN3, HOXA1, HOXD1, HS3ST1, HS6ST2, HSF5, HSPA1A, HSPA1B, HSPA4L, HSPB2, HSPB8, IER5, IER5L, IFI30, IGF2, IGF2R, IL10RB, IL23A, IL33, INVS, IRS1, ITGA3, ITGA8, ITGB1, ITGB8, ITM2B, ITPRIP, ITPRIPL2, JPH1, JUN, JUNB, KBTBD3, KCNK1, KCTD12, KDELR3, KHDRBS1, KLF6, KLF7, KLHL23, KLHL29, KLHL42, KRT18, KRT19, KRT7, KRT8, LAMC2, LEMD1, LGALS1, LHFPL6, LHX2, LMNA, LMO4, LPGAT1, LPIN1, LPP, LRATD1, LRP12, LRRC1, LRRC8C, LRRK1, LRRN4CL, LTBR, LXN, LYN, MAFF, MAPK4, MAPKAPK2, MARVELD2, MARVELD3, MBD2, MBNL3, MCFD2, MED12L, MED13, MED13L, MEF2A, METRNL, MEX3B, MFAP3L, MFHAS1, MFSD1, MFSD6, MGAT4B, MLKL, MMP9, MPPED2, MPZL3, MSRB3, MYL11, NAPRT, NBEA, NEFM, NENF, NHERF4, NIBAN1, NIBAN2, NIPA1, NIPAL2, NOCT, NPNT, NPPB, NR1I4, NR2C1, NR2F1, NRIP1, NRIP3, NRK, NUAK1, NUDT18, NUDT3, NXPE3, OCLN, OSBPL5, OTUD1, P4HA2, PACC1, PARD6B, PARVA, PATJ, PCDH1, PCDH8, PDE5A, PDGFRA, PDLIM2, PDLIM7, PDRG1, PDZRN3, PEG10, PERP, PEX2, PFKFB3, PGF, PHLDA1, PHLDA3, PHLDB2, PHOX2A, PIK3CD, PIWIL2, PLAUR, PLCL2, PLEK2, PLEKHH1, PLK2, PLPBP, PLPP5, PLXNC1, PMAIP1, PMP22, PODXL, POGLUT3, PON2, PON3, PPARGC1B, PPHLN1, PPL, PPP1R14C, PROCR, PROM1, PRRG4, PRSS23, PRSS8, PRTG, PTGR1, PTGR3, PTGS2, PTH1R, PTPMT1, PTPN14, PTPN9, PURG, RAB11A, RAB15, RAB20, RAB21, RAB25, RAB31, RAB32, RAB6B, RAP2A, RAP2B, RASEF, RASSF1, RASSF6, RBMS1, RBP7, RDH10, REEP5, RELL1, REPIN1, RERG, RETREG1, RFTN1, RFXAP, RGS20, RHOB, RHOD, RIN1, RIN3, RIPK4, RMDN1, RNF11, RNF128, RNF217, RNF39, RRAD, RRAS2, S100A10, S100A6, SAT1, SCCPDH, SCT, SDC4, SEMA3C, SENP5, SENP7, SERPINH1, SERTAD4, SETD7, SFMBT2, SFN, SFXN1, SGCE, SGPL1, SHC4, SHISA4, SHISA5, SHROOM2, SHROOM4, SLC25A24, SLC25A31, SLC25A37, SLC25A40, SLC35D3, SLC38A4, SLC39A14, SLC39A8, SLC40A1, SLC44A3, SLC4A11, SLC5A8, SLC7A7, SLCO2A1, SLCO3A1, SNX24, SNX33, SOCS5, SORD, SOS2, SOWAHB, SOX11, SOX17, SOX7, SPARC, SPECC1, SPOCK3, SPRY1, SRGN, SSBP2, ST14, STARD10, STAT5B, STAU2, STBD1, STX3, SULT4A1, SUMF1, SYCP1, SYCP2, SYCP3, SYPL1, TACSTD2, TAGLN, TATDN1, TAX1BP3, TC2N, TCHH, TDRD5, TDRKH, TEAD1, TENT5A, TENT5B, TFPI2, TGFBR2, THBD, THBS1, TINAGL1, TIRAP, TLCD3A, TM2D1, TMCC3, TMED3, TMEM184A, TMEM45B, TMEM54, TNFRSF10B, TNFRSF12A, TNFSF9, TOB2, TPBG, TPH2, TPM1, TPM2, TRAM1L1, TRIB1, TRIM68, TTC39A, TTC9, TUBB6, TWIST1, TXNDC11, UBE2L6, USP25, USP27X, VAMP4, VAMP8, VAT1L, VGLL3, VPS37B, VWA1, WHR1, WNT4, WNT9A, WWTR1, YAF2, YPEL5, ZC3H12C, ZC3H8, ZDHHC2, ZDHHC21, ZFAND3, ZFHX3, ZFP36, ZFYVE16, ZIC1, ZMYND12, ZXDA, ZXDB

Column: STEM-32-2605-s005.xls-Sheet1-Tet1_bound_and_downregulated_in_Tet1KD
Caption: Supporting Information Table 5  Click here for additional data file
Genes (339): ABCG1, ACAA2, ACAT2, ACLY, ACTN3, ADAMTS20, AGTRAP, AIRE, AK7, ALDH1A2, ALDH3A1, ALDH6A1, ALDOC, AMPD3, ANKRD27, ANKRD35, ANO9, ANP32A, ANXA11, ANXA6, AOC3, AP2A1, ARHGEF1, ARMCX1, ARRB1, ARRDC2, ASPSCR1, ATCAY, ATF7IP, ATG2A, ATP1B2, B4GALNT4, BCL3, BDH1, BMF, BNIP3, CALCOCO2, CAMKV, CAPN3, CAPN5, CASQ1, CBLN1, CCND1, CCND2, CCNE1, CDCA7L, CELSR3, CEMIP2, CHD1L, CHGA, CHMP4C, CHN1, CHRNA7, CIRBP, CISD2, COBL, COL5A3, COL8A2, CPNE4, CPNE5, CPNE9, CPSF4L, CREB3L4, CSAD, DAPP1, DBP, DDX11, DHTKD1, DIDO1, DLL1, DMRTC2, DNAJC6, DNMT3A, DPF1, DPYSL3, DPYSL5, E2F8, EFHD1, EIF2AK4, EIF2B5, ENPP4, EPAS1, EPHA4, ESRRB, EVC, EVC2, EYA1, F2, FAH, FAM110B, FBLN1, FBXO15, FGD1, FGF17, FHOD3, FIBCD1, FIG4, FNTB, FRMD4A, FTO, FZD5, FZR1, GCAT, GCDH, GDF3, GFPT2, GFRA1, GLI2, GNA14, GNG7, GPA33, GPD1L, GPKOW, GPRASP2, GSTT1, HAS3, HAUS5, HCK, HELB, HSD17B8, IFIT2, IFITM1, IFITM2, IFT74, IGF2BP2, IGF2BP3, IGFBP2, IGSF21, INHBB, IRAG2, IRF9, ITGA5, ITGA9, ITPKA, JAM2, JUP, KANK2, KANK3, KANK4, KAT6B, KATNB1, KBTBD8, KDM3A, KDM5B, KIF14, KIF5A, KIT, KLHL10, KLK10, KYAT3, LAMA3, LDHB, LIMA1, LIPE, LIX1L, LMNB2, LMO7, LPAR1, LRIT2, LRRC2, LRRC34, LY75, MANBA, MAP2K6, MAP4K1, MAPT, MAZ, MEOX2, MGAT5B, MICAL1, MINDY1, MITF, MOV10, MPPE1, MRAS, MSC, MSH6, MSRB2, MUTYH, MYB, MYCL, MYO1F, NAIF1, NANOG, NARF, NCAM1, NDRG4, NEUROG3, NF2, NFATC2IP, NINL, NME7, NOTCH4, NOTUM, NOVA2, NR1H2, NR5A2, NT5DC2, ODAD4, OLFM2, P2RX2, PAK4, PAX6, PAX8, PCOLCE2, PDE1B, PDE8A, PDGFC, PFKL, PFKP, PHF20, PIF1, PIP5K1B, PIP5KL1, PLCB3, PLCD1, PLD1, PLEKHA2, PLEKHG1, PNMA2, PNPLA3, POLD1, POLD2, PPFIA3, PPM1M, PRDM1, PRDM14, PRKCA, PRMT8, PRODH, PRR11, PRR12, PRUNE1, PTCH1, PTCH2, PYM1, QDPR, RAB27A, RADIL, RASA3, RASA4, RAVER1, RCN3, RCOR2, RDH5, REEP6, RHPN2, RMDN2, RMND5B, RNF138, RNF17, RPAP1, RPP25, RRAGD, RSPH1, RSPH4A, SACS, SCAF1, SCD5, SCHIP1, SEMA4A, SEMA4D, SFRP1, SHISA2, SIN3A, SIX5, SLC15A1, SLC16A3, SLC25A12, SLC29A3, SLC29A4, SLC37A1, SLC4A5, SLC5A11, SLC6A6, SLC6A7, SLCO4C1, SMARCD1, SMARCD3, SMPD2, SMPD4, SMTNL1, SMTNL2, SOX12, SPATS1, SRBD1, ST8SIA1, STAT4, STK11IP, STMN2, SYNE2, SYT4, TAGLN3, TBC1D10C, TBL3, TCL1A, TEKT1, TET1, TGFBI, THADA, TIAM1, TKFC, TM7SF2, TMEFF1, TRH, TRIM2, TRIM28, TRIM34, TSPAN17, TST, TTC27, TTF2, TTYH1, TTYH3, TUBB2B, TUBB3, TWF2, TXNDC16, TYRO3, UBXN11, UNG, UPK3B, USP21, USP28, VAMP2, WDR6, WDTC1, WNT5A, XPNPEP1, XRCC5, ZBTB45, ZBTB8B, ZEB1, ZFP28, ZFYVE28, ZKSCAN5, ZNFX1, ZRANB3, ZSCAN10

Column: STEM-32-2605-s005.xls-Sheet1-Up_in_Tet1KD_not_bound_by_Tet1
Caption: Supporting Information Table 5  Click here for additional data file
Genes (89): AADAC, ACTA2, ADGRL2, AKT3, AMOT, ANKRD1, ANXA1, ASH1L, BCL2L15, BSPRY, BTLA, CALML4, CASP8, CCDC122, CCL20, CHIC1, COL4A5, CREM, CRLF2, CSN3, CUBN, CYSLTR1, DAB2, DAGLB, DYNLT3, EPS15, F5, FAT1, FGFBP1, FHIT, FHL1, FLRT3, GHR, GPX8, GRIP1, IGFBP3, IL33, KLB, LPP, LY6S, LY96, MACC1, MAL2, MFAP3L, MORC4, MOSMO, NETO2, NFU1, NOSTRIN, NRG1, PATJ, PLA2G4A, PLAC1, PLCH1, POF1B, POGK, PPBP, PROM1, RASSF8, RASSF9, RBM46, RETREG1, RGS20, SALL2, SBSN, SLC23A1, SOAT1, SQSTM1, ST7, STAT5B, SYT16, TAF7L, TC2N, TCEAL7, TDRD7, TEAD1, TFEC, TGM2, TMCC3, TMSB15A, TSPAN6, TSPAN7, TTC39A, TUFT1, TUSC1, TXNDC11, VNN1, ZCCHC13, ZFAND4

Column: STEM-32-2605-s005.xls-Sheet1-Down_in_Tet1_KD_not_bound_by_Tet1
Caption: Supporting Information Table 5  Click here for additional data file
Genes (100): A2M, ABCA12, ACCSL, ACY1, AOAH, APOD, ARHGEF3, AURKC, BCAS1, BCKDHB, BDH1, BHMT, BLNK, C1S, CABP4, CAPN3, CC2D2A, CCDC81, CD2, CDH9, CEACAM1, CHN1, CLCA4, CLPS, CLTRN, CNOT3, CPS1, CRISP1, CST8, DDC, DMGDH, DPYSL3, EHHADH, ELMO1, ESRRB, FCGRT, FGD4, FRMD4A, FXYD4, HAVCR2, HDAC6, IFNA5, JAKMIP2, KLK1, KNG1, KRT79, LIMA1, LIPC, LIPE, MC2R, MCF2, MCM9, MGST1, MITF, MORC1, MYO3B, MYOM2, NAP1L3, NXF3, OIT3, PALM2AKAP2, PCYT1B, PDCL2, PEG3, PIWIL4, PLD1, PLEKHG1, POLRMT, PPP1R3A, PRG4, PRX, RBM44, RFX2, RPL39L, RYR3, SAMD7, SCHIP1, SLC38A5, SLC47A1, SLC7A9, SMYD1, SPIC, SPN, SUSD2, TIAM1, TMEM45A, TMPRSS5, TNIP1, TTC29, TTN, TTPA, TXLNB, TXNRD3, UBTFL1, USP36, VWF, XKRX, ZC4H2, ZMAT4, ZP3
